Paper: PMC10905670
Gene lists read by software from the paper's tables and supplementary files (Rummagene). Names were converted to human gene symbols, whatever the organism studied; row order is not kept.

Column: 389.nxml-Table_2-Unnamed_3
Genes (8): CHRNA5, LRRC4C, GABRA4, LCNL1, IKZF2, CHEK2, VTI1A, ACVR1B
